Gene lists read by software from the paper's tables and supplementary files (Rummagene). Names were converted to human gene symbols, whatever the organism studied; row order is not kept.

Genes (100): AAR2, ADGRF1, ADGRG6, AMT, ANK1, AQP5, ASXL1, BST2, C8orf33, CA8, CAMK2N2, CHN2, CHRNA7, CLDN18, CTSE, CX3CL1, CXCL17, DBH, DUSP15, DUSP4, EMX1, ERFE, FABP3, FGD1, FITM2, FOXD1, FOXD4, FSIP1, GABRP, GDF10, GID8, HMSD, HOXB13, HOXB2, HOXB6, HOXC4, HOXD3, KCNG1, KCTD1, KIF3B, LAG3, LMO4, MEP1B, MUC5AC, MUC6, MYRFL, NELFCD, NFS1, NR1H4, NXF3, NXPH4, ONECUT2, OSER1, PAX9, PCDHGB4, PDE10A, PIGU, PKLR, PLAGL2, PNMA2, POFUT1, PXMP4, PYY, RAB27B, SCN5A, SLC22A31, SLC35H1, SLITRK6, SMC1B, SNAI3, SP140, ST6GAL2, SUSD3, SYN3, SYNGR3, SYS1, TAF4, TCAF2, TCEA2, TCN1, TENT5A, TFAP2A, TM4SF4, TM9SF4, TP53RK, TPD52L2, TRIB2, TRIM7, TRPC4AP, TTC9B, TTI1, UGDH, ULBP2, UQCC1, VNN1, WNT7B, YTHDF1, ZNF813, ZNF853, ZNF880
Column: 7149296.f1.docx-0-mRNA
Caption: The Supplementary Table of top 100 DEmRNAs and all of DEmiRNAs. Supplementary Table 1 shows top of 100 DEmRNAs, and Supplementary Table 2 shows all of DEmiRNAs  Click here for additional data file

Paper: PMC6470432
